Gene lists read by software from the paper's tables and supplementary files (Rummagene). Names were converted to human gene symbols, whatever the organism studied; row order is not kept.

Genes (10): TPX2, EEF1D, CSNK2B, INCENP, CDT1, FLNA, NEDD1, CDK1, ERCC6L, NDE1
Column: nihpp-2504.05454v1.nxml-Table_4-Gene_Name

Genes (10): TUBB1, TP53, TUBD1, ZNF655, TOP1MT, UTP20, TRAF3, ABCA10, ACTL8, TOP1
Column: nihpp-2504.05454v1.nxml-Table_2-Gene

Paper: PMC12036428
